Source: Rummagene, which extracts columns of genes from supplementary tables. Genes are given as human symbols even where the study used another organism, and not in the table's order.

Genes (740): SNRPC, CMTM8, NPNT, TBX3, LILRB1, NAT2, H1-5, CNTNAP1, CMYA5, DDR2, PIK3R3, UNC13A, CCDC141, GATA4, NDRG2, OR5AR1, ADAMTSL1, SALL4, KRTAP4-2, MYOM1, RHOB, USP44, GSTM1, MRGPRX1, ZNF732, GJA5, PLXDC2, ZIC3, CPS1, CELSR1, PDE3A, BHMT, TNFRSF19, SLC8A1, SYT9, DLX6, H1-3, IGFBP5, RAB34, DES, GLS2, MYO7A, DSP, TNNT2, RASAL1, TENM1, SLC7A8, H3C12, PDLIM1, PRC1, TMEM200C, EEF1A2, ADAMTS1, PTPRD, PARD3, FZD2, CACNG5, PLCXD3, RPS3A, OBSCN, NT5E, CSRP3, BRINP3, HMGN3, SPHKAP, KLHL4, EFNB2, LIN7A, LCNL1, ITGA8, NKX2-8, FOXM1, TNFAIP3, ATP12A, LIFR, BDKRB2, ADAM7, PCDH7, APOE, OTOR, C7, ELFN1, CNGB1, CSPG4, CKB, AEBP1, SPEG, TET1, CDC42EP1, FBLN2, COLEC10, GUCY1A1, ATAD2, DKK1, HAND1, WNK2, CTTNBP2, DNAI2, LRRN4, SLC7A2, MYBL2, HEYL, CHRM2, MAFB, MAF, ST8SIA1, MRGPRX3, GDF15, MB, MDFI, RYR2, RAD51, NUSAP1, NET1, PCLAF, USP18, THY1, ATCAY, MYL3, AMER2, FN1, MACROH2A2, RTKN2, MDK, ADAMTSL2, GADD45B, FOXC1, PLSCR5, TECRL, ASB2, TRIM71, DGKI, SMAD7, KRT12, MYOZ2, HMGCLL1, EMP2, CACNB2, KIF23, POU5F1, HUNK, ID3, TAGLN, LINGO1, HRC, SCEL, CFAP91, LRP5, ACKR5, H2BC17, RHAG, MEST, GPX3, OR5AU1, RIMKLA, PLAT, H2AC4, KIF20A, COL4A5, IQSEC3, H2BC15, JAG1, PLVAP, PDE10A, SORCS1, FGF13, PKDCC, IGDCC3, GAL3ST3, PRG4, RAB3B, CPED1, RRAD, GABBR1, FGFR2, SSBP2, CLEC12B, CCNB1, ANKRD33B, IL2RG, CABP7, CXCL12, CSTA, PTPRR, FAM110B, SLC26A3, PRKCB, PDGFRB, PCDH18, EPHB3, MYH7B, NEURL3, DOCK7, INSRR, CORIN, VANGL2, CD209, E2F1, POPDC2, HEPH, SLC35F4, DTL, GUCY1A2, KCNC1, H3C13, ABAT, H2AC7, RND1, PIMREG, CYP1A1, HPSE, FSTL1, PALLD, QPRT, MRGPRX4, CCDC85A, PAX7, H2BC11, GBP4, H2AC8, SORCS2, LMCD1, ALPK2, ADM2, SALL2, H3C6, CA12, SEPTIN4, ZCCHC24, NR4A1, NAV3, CD248, OVCH2, HSPA6, MS4A1, MYH7, SYTL2, SMPX, MAT1A, PLN, STAB2, ATAD5, CDCA4, MSI2, EGF, CYP2S1, DDIAS, SPOCK2, SSPN, C12orf56, PCOLCE, CDC20, HBD, MMP9, SEMA5A, LRRC10, MEIS1, VCAM1, NRP2, FILIP1L, SP110, CENPF, CRYBB1, COL23A1, LHX6, CROT, FKTN, ADCY5, MAGEA6, TRIM63, EMILIN1, H3C4, OR13A1, SGK1, ALDH1A2, ARL4D, GALNT14, MX1, S1PR3, MYH6, FBN2, CFAP61, CNN1, S100A2, RAB31, PLEKHA7, ADD2, LYPD1, UNC45B, DMC1, BAMBI, POU3F1, H3C7, NPR2, MYO18B, TRIM55, IRX5, H2BC21, SLC25A48, SPOCK3, IQGAP2, REEP1, TRIM17, MFAP4, CAMK2A, CD200, KIFC1, CTNNA3, TRDN, CAPSL, ACTN2, ZNF99, RPS27, OPLAH, PRRT1, SFRP1, SYNPO, ALDOC, HMCN1, SEMA5B, SEMA3G, FAT1, PTN, KCNJ8, PKP2, XCR1, SLC52A1, NOTCH2, RPH3A, SLC2A3, COL26A1, SYTL1, GNAL, MACC1, GATA6, BCL2L14, HADH, RAP1GAP2, ABCA1, MLIP, IRS2, ZNF124, TNNI1, SCNN1B, PHGDH, GPRC5C, MYL2, SYNPO2L, CNTN5, MYBPC3, CRYAB, BTG2, SARDH, H2BC5, CDH11, OXR1, HSPB6, H4C2, MSX2, DLK1, IQGAP3, LMOD3, SVEP1, TCF19, MKI67, CPXM1, HCN4, FAT3, COL3A1, LEF1, BST2, SEMA3A, RNF150, HSPB7, PLEKHA5, ACTC1, RD3, CCDC80, APLNR, PRKCZ, RPL37, RELN, COL1A1, GPR37, SPAG5, TXNIP, PRCP, ADAM12, CEBPE, ADGRB2, CNTN4, MYO1F, MOB3B, CCNF, MATN2, SATL1, GRIK5, TREML2, IMPG1, CKMT2, COL16A1, KLK13, BMPER, INHBA, SPON2, TCAIM, BMPR1A, LAMA1, RASL12, F13A1, EHD3, DNAH17, BUB1B, P2RX1, SH3BGRL2, DAAM2, BEGAIN, LMOD2, UNC5C, TPM2, CSF3R, TMOD1, TROAP, PRSS35, PTTG1, IGSF3, GFRA1, CCDC3, IL13RA1, ARMCX2, SRL, PODN, ACP5, SOX6, IL22RA1, INSYN2B, PLK1, RRM2, PLPP3, ATP1B2, SYNPO2, SPTB, PXK, CASR, CYP1B1, DGKB, ACTL7A, HJURP, SACK1B, SYT8, TNC, SMAD9, ERBB2, LRP4, TEK, SRGAP3, SESN3, CCDC8, DDX25, MAD2L2, NAB1, IGSF5, LMNB1, MYH11, PTH1R, TGFB2, C2CD2, PLK4, EPX, KCNK5, TCEA3, LAMA2, ZNF22, HMMR, CXXC4, H4C9, NOTCH3, VCAN, FER, THNSL2, ADAMTS3, IGLON5, HAS2, NTS, SERPINF1, TMEM255A, SLC27A6, SEMA6D, LSP1, CTSV, H2AC11, COL1A2, RAB23, IL17B, VMP1, ANK3, DNAH11, SMTNL2, SH3BP1, PSRC1, TK1, CCL21, FREM2, GIMAP1-GIMAP5, TBX20, NGFR, ITGA7, STK32A, AXL, HAPLN1, TMEM176B, BCDIN3D, BMP5, PKN3, ZWINT, GTSF1L, EDNRA, FLNC, RUNX1, ENAH, ASTN1, TCIM, TPX2, SAXO1, KCNH2, KIF18B, EGR1, MXRA8, HHATL, SLIT3, PPP1R3C, NFILZ, MYL9, PROX1, COL4A6, OR2T29, H2AC13, GYPB, VSIG10L2, GRIA3, CKM, TBX2, OR4K2, SELE, CYB5R2, FAM107A, LTBP4, DNPH1, PPFIBP2, RHOU, AGT, STRA6, EMCN, MAGEA3, HAND2, SH3RF2, MASP1, SLC2A13, JAK3, C19orf85, P2RY6, LPAR2, COL6A6, SMAD6, ERBB4, PLS1, SLC2A14, IGF2, SCUBE3, POMC, FLRT3, ADAMTS5, ACTA2, PDE3B, KIF15, SULF1, KCNH7, SORD, ZNF608, FHL1, NR6A1, PDGFRA, YAP1, LDB3, COL13A1, TTN, CHAD, CRX, TNNC1, COL11A1, FXYD6, TBX15, NUDCD2, CDC45, MLANA, OIT3, IGFBP7, FGF10, IL24, SLITRK2, CD8A, NRAP, OR2G6, TBX5, MRC2, PRAMEF17, TIPE3, IRF2BP2, FOSB, STK33, HMGB2, KIF26B, E2F8, PTX3, KIF4A, ADAMTS12, ADGRG4, TOP2A, JAKMIP2, CSF1, PTGER2, MEIS3, RGS18, GJA3, MYOCD, DMD, H2BC18, LTBP3, CDKN3, ATP2A3, ABRA, HEY2, SNCAIP, SLC15A4, CIT, FREM1, OR2AT4, GALNT3, MRC1, SCARB1, ZNF367, PAK1, RAX2, SFRP5, SNTB1, TSC22D3, FLRT2, BIRC5, H3C15, NKX2-5, OLFML3, HS3ST1, TMEM108, CX3CR1, TNFRSF1B, MMRN1, TRIM72, SMYD1, LINGO2, LILRA1, FZD1, OR5H1, PRICKLE2, SCARA3, SMR3A, CA2, ATRNL1, H3C14, PRICKLE1, GREM1, RPS6KA1, ESRRG, INS-IGF2, NEO1, TSHZ2, TIAM1, COL6A3, XIRP1, ITGB3, PLEKHA6, OR10Z1, OR2T5, RASL10B, NEBL, HOPX, SDK2, SIX1, KLF4, GNB4, ROR2, H4C15, CRHBP, PTPN13, BEX1, NR3C2, SMAD3, MTFR2, TMEM174, OR10G3, PTGDS, MYL7, H2AC12, LIMS2, EMX1, LCE1C, GBX2, MAP3K20, CDC25C, SELENBP1, RRM1, HELLS, H4C3, OPCML, CENPE, HCN1, IRX3, PLEKHG4B, MEI1, COLQ, TPM1, NCAM1, MCF2L, SLC4A3, TMEM176A, TYMS, ACAN, FOS, NDC80, SCN5A, SDC1, ID1, RIMS3, ELN, NRCAM, GPC6, BTK, H4C14, PGAM2, NKAIN1, C3orf80
Column: mmc11.xlsx-ST10A-hgnc_symbol

Genes (315): TMTC1, AKR1D1, BMF, N4BP3, CARMIL1, VWF, PCSK1N, NLRC5, EPHB1, CITED4, PXDC1, MYO5A, SERINC2, DOCK4, IQSEC1, RNF19A, COL27A1, PCSK6, APOH, GABRA3, PPM1H, DAPK1, CNKSR3, SMAD1, DHX32, PRND, ITM2C, LYVE1, PGF, AFAP1L1, GRPEL2, RORA, DOCK9, FADS3, MYO5B, HLA-A, KITLG, PCDH12, SGIP1, MIDEAS, RENBP, PHETA1, HLA-B, CDC42EP2, CDC42EP5, MMP10, MYRIP, PXDN, KALRN, KLHL21, NEFM, MYZAP, VAV2, THSD4, PTCHD1, KBTBD11, AGAP1, CHST1, IL16, HS6ST2, FRMPD2, ARHGEF7, FOSL1, SPTBN2, NEDD9, TMEM178A, MYO5C, KIF1A, MOB3C, CHRFAM7A, SCART1, ADAM19, PTPRU, LMX1B, TACC1, WSCD1, EBF1, PILRB, TMEM62, MMP1, KHDC3L, UNC5D, LRATD1, PLEKHG1, HMOX1, GRIA2, GCOM1, SSH2, ARHGEF28, ITPKB, ZFP36L2, XIRP2, CHGB, CCN3, SCN3B, RNF182, INSYN1, EBF3, CSGALNACT1, DOK3, MREG, MAMLD1, FAM156A, COL5A3, CEACAM20, ITGA11, MCAM, LAMA4, ARL4C, SLITRK4, BCL6B, KRT13, EIF2B2, USP31, SPTA1, PRNP, CLDN5, ANTXR1, TBC1D14, M1AP, RPS6KL1, ABTB1, GLYCTK, OSBP2, DEPP1, FRMPD3, CCDC88C, KIT, RASA3, FAM219A, SPRED2, DNAH1, LRRFIP1, TINAG, PCDH1, NES, C20orf204, MAFF, MGLL, RALGAPA2, KLHDC8B, PHACTR1, ROBO4, OR4Q3, GATA2, CC2D1B, SH3RF3, SCAMP2, HLA-C, FCMR, TOM1, NEK10, RHPN1, TTC13, SIRPA, PIWIL1, CRYBG1, LPIN1, TMEM196, ARVCF, TSHZ1, SCN9A, SYNGR2, PCSK5, MEGF6, ZDHHC1, KIAA0930, RTN1, ARHGAP18, ERGIC1, MEX3B, PLCB1, CLSTN2, IQCK, CHST15, FAM174B, ERN1, CPT1A, ICAM2, MYH15, USF1, VPS37B, HTRA3, JAK1, PTPRM, MAGI1, TGFBRAP1, KIAA0040, GRN, VLDLR, UNC5A, TBC1D2B, SLC12A2, SIPA1L3, DAPK2, PECAM1, ITPR3, SLC35E4, FOXO3, CASP10, TMEM229B, PREX2, TBC1D22A, INO80C, WDR64, C13orf46, ADAMTS7, MAN1A1, PSORS1C1, PCDHGB7, RTL10, SNED1, GAS2L3, CCDC12, RAPGEF5, SOX11, ST3GAL5, TUBA4A, UBTD1, TMEM198, SOX18, FZD8, PLEKHM1, RHBDF2, IGF2R, C15orf61, LSS, HDAC4, UNC13B, HOMER3, LAMC1, SEMA7A, TNFAIP2, SLC4A7, LGR4, LTBP2, APLN, PALD1, MPP4, XYLT1, HCST, HID1, NCR3LG1, KCNQ3, CD300LF, JCAD, GFOD1, CYB561, BCL2, TAOK3, BCL2L11, SLC20A2, OSGEP, PRSS2, EPOR, STARD9, IER5, MAST1, EDNRB, ECE1, FMNL3, CHRNA7, TP53I11, DHRS9, RRBP1, ST3GAL6, NLRX1, CNBD2, PLPPR2, KIR2DL4, RCAN2, STK32B, GALNT6, SNCB, TCP11L2, ABHD11, VILL, MYO10, LIMK2, DOCK8, LXN, STON2, SYNE3, GPRC5B, SH3BP5, ATP13A2, WFS1, GPRIN3, TG, ACKR3, F2RL3, EFCAB14, SEMA6B, FAM156B, OSBPL10, LY6H, BMP3, RTN4RL2, WNT9A, APBB2, EPHA2, SARM1, FAM135B, ASCL1, NETO2, SLC43A3, PBXIP1, RHBDF1, VIPR1, FSCN1, MANSC1, CYTL1, TIPE1, TMEM39B, AFMID
Column: mmc11.xlsx-ST10B-Unnamed_0; mmc11.xlsx-ST10B-ensembl_gene_id

Genes (314): CRYBG1, CCDC12, PCSK5, OR4Q3, WFS1, ST3GAL5, CHRFAM7A, MYO10, CLSTN2, PALD1, AFAP1L1, WNT9A, CNKSR3, MPP4, EDNRB, RRBP1, PLCB1, DHRS9, C15orf61, DAPK2, APBB2, UNC5D, SLITRK4, AGAP1, SOX18, CD300LF, KIR2DL4, TMTC1, TMEM178A, JCAD, STARD9, TMEM229B, RTN4RL2, LRATD1, ARHGEF28, SEMA6B, LMX1B, SLC12A2, DOCK8, ICAM2, MYO5B, FOSL1, DEPP1, TGFBRAP1, PREX2, IQSEC1, KITLG, TMEM62, SLC20A2, ABHD11, SCART1, MYH15, BMP3, ITPKB, RENBP, TMEM198, SCN3B, VLDLR, KIAA0930, EBF3, PXDN, MOB3C, GATA2, NETO2, PHACTR1, INO80C, RNF19A, IL16, RTL10, DOCK9, ERGIC1, ATP13A2, PCDH12, PTPRM, TBC1D2B, MCAM, RALGAPA2, KLHL21, MYO5A, ABTB1, SNCB, PCSK6, HDAC4, GRPEL2, PCSK1N, OSBPL10, KALRN, PECAM1, SPTA1, PILRB, MYO5C, BCL2L11, FAM174B, MIDEAS, NLRC5, VPS37B, NEK10, CC2D1B, PCDH1, MMP1, ITM2C, THSD4, SEMA7A, NCR3LG1, PTPRU, LSS, WSCD1, INSYN1, F2RL3, ACKR3, TTC13, RTN1, TBC1D14, LIMK2, USF1, CNBD2, CCDC88C, ROBO4, STK32B, OSBP2, PLEKHG1, CHST1, FCMR, RHBDF1, RHPN1, PLPPR2, KLHDC8B, EIF2B2, RCAN2, KHDC3L, SIPA1L3, KBTBD11, LAMC1, PBXIP1, PSORS1C1, CYTL1, KIAA0040, LTBP2, LXN, ARL4C, APOH, TACC1, HLA-B, ADAMTS7, RHBDF2, HOMER3, SERINC2, HCST, TSHZ1, HLA-C, SYNE3, GAS2L3, TP53I11, AFMID, IQCK, BMF, USP31, CHGB, MYZAP, UNC13B, HS6ST2, RPS6KL1, PHETA1, GALNT6, SLC4A7, ECE1, SCN9A, MAMLD1, GABRA3, PGF, SNED1, EPHB1, GLYCTK, FRMPD3, NLRX1, PLEKHM1, FOXO3, BCL6B, LGR4, ARHGEF7, ZDHHC1, MMP10, TBC1D22A, LRRFIP1, XIRP2, FRMPD2, WDR64, GPRIN3, MAST1, GRIA2, ARHGAP18, EFCAB14, PCDHGB7, FSCN1, VILL, MANSC1, DOK3, LPIN1, UNC5A, CDC42EP5, SYNGR2, TMEM39B, PTCHD1, RAPGEF5, APLN, RORA, AKR1D1, VWF, GRN, STON2, IGF2R, SMAD1, TMEM196, SOX11, DNAH1, BCL2, PIWIL1, ERN1, KCNQ3, TUBA4A, HMOX1, CHST15, NES, MAN1A1, RASA3, LAMA4, VIPR1, MREG, TINAG, CARMIL1, FAM219A, MAFF, PXDC1, FAM156A, SCAMP2, OSGEP, TCP11L2, SLC43A3, HID1, SARM1, RNF182, PRND, CSGALNACT1, COL27A1, NEFM, JAK1, CYB561, VAV2, CPT1A, MYRIP, KIF1A, ADAM19, N4BP3, SLC35E4, NEDD9, LY6H, MEX3B, CEACAM20, GFOD1, PPM1H, DAPK1, ITPR3, PRNP, SGIP1, ST3GAL6, GPRC5B, DHX32, PRSS2, M1AP, TOM1, SH3BP5, C13orf46, FZD8, MEGF6, GCOM1, FAM156B, SSH2, ANTXR1, ZFP36L2, SH3RF3, CITED4, UBTD1, SPTBN2, XYLT1, FAM135B, MAGI1, TG, IER5, COL5A3, CHRNA7, TAOK3, CDC42EP2, TIPE1, CLDN5, FADS3, HLA-A, LYVE1, C20orf204, EPHA2, DOCK4, FMNL3, ASCL1, EBF1, CASP10, ITGA11, SPRED2, EPOR, HTRA3, KIT, TNFAIP2, MGLL, KRT13, ARVCF, SIRPA
Column: mmc11.xlsx-ST10B-hgnc_symbol

Genes (962): KBTBD11, DGLUCY, NR4A3, GRIA4, FAT2, FYCO1, GABRG3, DDX60, BCL2, CDH18, LILRB2, MX1, SQSTM1, TRIM55, NEDD9, COL6A3, HHATL, FZD6, OR2T5, PLCXD3, DUSP6, PTPRN2, NR4A1, TSPEAR, SRXN1, LILRA1, CLMB, SMAD1, CACNG5, ZMAT3, TMEM71, UNC13B, NT5E, IL15RA, MYO10, RIMKLA, SLC35F5, TMEM255A, KCNJ2, DSEL, GOLM2, CCDC144A, LAPTM4A, SGCB, RTL10, ADAM23, WFS1, PEDS1, GPM6B, LRATD1, ARSD, NAGLU, DUSP1, ARVCF, ANGPT2, PRKCA, NKX2-8, CNTN3, SMARCA2, MMP24, NDRG4, CADM4, TAP2, TM4SF1, PLOD2, APOL2, HTR1B, KCNK13, EML5, ZNF697, STAMBPL1, LCE1C, SLC1A2, ASB2, CCN1, IRX2, SMC1B, CDC50A, DGKI, PLAUR, MAP6, FXYD1, UCHL1, ZP1, GALNT7, SLITRK2, BDH1, ABCA3, KLHL41, MSMP, PON2, ATP10D, SYT11, KIAA0930, COL5A3, TLE2, PEG10, FOSL1, ICAM2, PECAM1, ZNF99, ADGB, MCHR2, RNF144B, SMPX, FKBP1A, RNF13, SLC16A7, ALPK1, ESRRG, CRYL1, DSC1, PTP4A1, DPYD, MB, SYT14, TPP1, FHL2, C2CD4B, SUSD6, SORCS1, SLC25A27, PRKAG2, MRGPRX1, STUM, IL33, GLIS3, TRIM29, INHBB, SPATA18, FADS3, TGFBR2, CREM, DKK3, CFAP91, ATP10A, LMO7, GPD1L, FBLL1, ADGRG4, FOSB, MFAP4, SLC41A2, CMYA5, JAG1, CYTL1, RNF152, ATL3, KRT80, BEAN1, CHRNA7, PARM1, SMYD1, PKD2L2, ADGRF5, ADM, CTSA, SYT9, LAMP1, PBXIP1, STC2, ECHDC2, CD9, GLCE, DLX6, ACTN2, NFE2L3, CCDC3, LXN, JAKMIP3, VCAM1, LMOD2, HCN4, PTCHD1, PRAG1, THBS1, RAB22A, RETREG1, DDIT4L, MAGI2, CEBPE, CMPK1, TNNI1, C3orf80, PACRG, COL12A1, KLHL21, TIGIT, SLC52A1, SERP2, EBF1, RAB6B, SPHK1, TRIM25, SUMF1, RDH10, CPNE5, IL24, PCDH11X, SLCO5A1, PCSK6, PXDC1, ADGRD1, SPACA3, RGMB, ARPP21, PCDHB2, NIPAL2, CHRFAM7A, SMR3A, HSPB6, MAGEA3, CBX6, SLC23A2, FCGRT, KIAA1549L, IL2RG, NPNT, CA12, CPEB2, LIPA, MALL, IQCJ-SCHIP1, REEP3, MYBPC3, ARHGEF28, CLDN14, PBX1, TRIL, OSBPL3, NUPR1, DCLK3, NPPA, KCNN2, PODN, CCPG1, TMEM174, UNC80, MGAT4C, HTRA3, LMOD3, IER3, MS4A1, ITGA6, FOXP2, ANKRD13B, HS3ST5, FAM81A, MMP1, ST8SIA5, EIF4E3, CABLES1, OPCML, ATP6V1C1, GSDME, SLC60A1, BCL6, B3GALT2, FOSL2, PIK3R1, TRIM22, ZC3H12C, NAV3, HSPA6, CHPF2, C14orf180, IL12A, CBX4, CCN2, JPH1, EPDR1, C1GALT1C1, CAPSL, EFEMP1, GRIA1, PPFIA2, FAM177B, PRNP, RRM2B, RALGPS1, SPOCD1, PCBD1, DPP6, PKIA, FHOD3, KSR2, BRINP3, OR2T29, DDX60L, RASGRF1, SCN2A, BHLHE40, COBL, FBXO40, LAMA2, TMPRSS15, ST3GAL6, PLP2, MAGEA6, DLK1, PDE6C, F13A1, KLHL38, EGFR, MYL2, TFEC, SYT8, POF1B, SP100, PTX3, TLL2, MCAM, F2RL1, HDAC9, PCGF5, JAML, MARCHF9, SLC6A20, CDC42EP3, GABRD, SYT5, VWC2, SLC15A4, SERPINE1, RNASE12, TTC29, DNAI2, PPP1R9A, ITM2C, OR2Z1, CXCL8, CYB561A3, TTLL7, OCIAD2, RAX2, SSX5, SCEL, PITRM1, IMPG1, EXT1, CDH6, CCL21, PLB1, NSG1, COL8A1, CLIC5, CRYAB, IFI44, SARM1, HTR2B, ST18, FAS, RABEP2, TSHZ2, ELK4, MRGPRX4, MAFF, KCNJ5, FAM111A, FAM174B, OR5AR1, MYO1E, RYR2, CHRM4, GALNT6, NAMPT, ALOX15B, EPHX4, OSTM1, MANSC1, NEBL, MAP1A, SLC25A25, NOX4, GLS, PSORS1C1, SLITRK4, HSPB8, DMTN, ACSM3, MYOF, SEPTIN3, NTRK2, RNF139, MYPN, ENTHD1, GLIPR1, CARD19, NFIB, CALCRL, PRAMEF17, SCAMP5, SRL, RNF103-CHMP3, RND3, DUSP4, NRBP2, CFL2, STC1, TRAF3IP3, SLC30A4, SLIT2, GPIHBP1, GATM, KIF21A, CASP5, PMCH, GIMAP4, HOXD4, IL1B, ASAH1, EEF1A2, VAMP2, FRMD5, ESRP2, GPR68, PTPRZ1, CXCR4, BDKRB2, MYH8, RGCC, C7, MGLL, PFN2, DKK1, ST6GAL2, SEMA4F, HLA-C, CXCL12, SCD5, IRX4, UGT1A6, ADGRA1, PLSCR5, DCN, INHBA, GBP2, ARHGEF37, LRP1B, MYADM, KLF6, BCHE, EMC3, ITGA2, HFE, POSTN, MYO5C, TMEM45B, PCSK1N, MYC, HMOX1, SP140L, CEP295NL, NMNAT2, BMX, CTSO, LAMC2, GFOD1, DEPP1, MLIP, WNT9A, ARHGAP25, TAFA5, PLXNB3, CLDN25, FZD8, GRIA3, CTSL, SACK1B, CACNA1D, SIAE, CD274, OR2C3, CAMK2A, ZIC4, LAMB3, PERP, CTSD, SLC35F2, GPR37L1, RORA, SPRYD3, ARL8B, CYP4V2, PRKAA1, ANTXR1, PTPRU, FCMR, PLOD1, KLF18, PDE3A, TNFRSF14, TRAM2, ASIC5, REN, NRIP3, ABCC3, KCND2, SYNM, STK32B, OR10G3, LIMS4, ANXA3, SIGLEC1, CIROZ, MSANTD3, PPP2R2C, GABRA4, B4GALNT1, SPRY2, ABLIM1, CADM1, SORT1, CXCL1, COX20, AK5, PRKACB, HSPA1A, CEP170B, CCL1, RASAL1, RBM46, KIF1A, CASQ2, PTPRN, TMEM200C, CPT1A, ACKR3, TNFRSF21, NPR3, EPX, NRN1, TNNT2, HOXB1, TPM1, ADRA1A, HIF1A, PHF11, SNTB1, LNPEP, HPGDS, ARFGEF3, GPX3, CD36, CAV2, MMP10, LDB3, NDFIP1, SLITRK3, TMEM200A, CLEC2B, DIRAS2, NLRC5, CASP4, TRIM42, KLHL33, CSRP3, ABCG1, CHRNA1, PLEKHO1, NPHS1, VLDLR, NRAP, UNC5A, MEGF11, BACE2, UNC45B, RTL1, KDSR, C19orf85, MYL9, ANXA4, PGPEP1, DPYSL5, CD59, SYNPO2, RHOD, SLC38A1, HLA-B, SLC46A1, ITPR3, LURAP1L, NIT2, RBFOX1, MAMDC2, PCDH20, SIK1, AIFM2, GDF15, SMIM31, NCR3LG1, PPP1R1A, APLN, CABP7, ANXA1, TNFRSF10C, SERINC2, PIGM, HSPA1B, SLC6A4, EDEM3, LRRC10, CXADR, GPC1, MAPK8IP2, NLRP2, CHMP3, RUNX3, CLIP4, TIMP3, APH1B, IGFN1, CLSTN2, CCDC73, ST8SIA1, DPYSL3, HRK, SQOR, GNS, C10orf71, DGKE, POPDC2, PALMD, BMP3, CTHRC1, FABP4, VPS13C, REEP2, ATP1A2, IL6R, STX11, AKAP11, SYT16, OR2G6, KCNN3, GBP3, IL22RA1, RTL6, BOD1L2, RRAD, PCDHGB6, PRG2, C5orf24, MTUS1, DDAH1, ARSJ, MLLT11, HHIP, SIRT2, MAFK, ADGRL2, RASSF3, DOCK10, PSMB7, SSTR1, MUC2, MUC16, QTRT1, SLC30A1, SLC1A4, BCL10, SLC35F4, RPS6KA2, IRAK2, FAM13C, ABRA, MATK, MYH6, TBC1D2B, ADAM9, DCHS2, ANGPTL2, IRF6, LAMB1, IL19, SPNS3, CAMK2B, BMP2, ZP4, ARNT2, THSD7A, TMEM163, ITGA11, PCDH9, PDCD1LG2, ADAMTS5, HTATIP2, REEP5, CTIF, LSMEM2, MYT1L, WDR74, ADAMTS7, LYVE1, GRID1, MXRA5, KRT12, TUBA4A, CXCL16, SLC22A4, MAN2B2, TLR8, NR2F1, DAZAP2, POTEB3, SNX10, RTL8C, S100A6, POU2F2, KATNAL1, GADD45B, ENPP4, APBA1, KY, SCHIP1, MTMR7, KITLG, C12orf56, KRTAP24-1, HYI, CDHR5, CKM, SPARC, ATL1, TAP1, NAA11, SATL1, CFHR4, MAP2, ASB11, CAV1, UQCRQ, STX1A, ADGRG1, FKBP1C, PSMD12, SAMD9L, BLVRB, CLU, TMX3, JUN, CLDN5, SV2C, LAMA4, ACTL7A, LRRC14B, OR6K3, CRIM1, THSD4, FAM107A, SLC46A3, MYCT1, CH25H, USP18, C2CD4A, CSTA, PKP2, OR2AT4, LTBP2, TMSB4X, MAGEA11, MYOM3, LDLRAD2, VEGFC, SEMA6B, GPRIN3, CYP4X1, CORIN, MRGPRX3, SORBS2, MYOM1, MMP16, PSAP, RIMS1, ARHGAP36, ATP1B1, TAGLN, CNTN5, PTGFRN, MIMS2, NEXMIF, PANX2, ACYP2, GNB5, LIPG, RASGRF2, IFIT5, SERTAD4, CDKN1A, STK32A, DCLK1, MGAT4A, ATP6V0C, RNF150, CRX, TRIM63, PPP1R3C, GDF7, PLN, WNT5A, CPB2, FAM43A, PHEX, C1orf94, KIAA0319, ITGB8, BLOC1S2, COX7A1, LCN2, TRIM54, OR4K2, ANKRD28, FGF5, MAP7, NDUFAF8, HSPB3, PRSS2, SLC43A3, OR10Z1, HSPH1, APOLD1, ATP6AP2, MYL7, CASQ1, LAMC1, ARHGAP24, ICOSLG, C10orf90, CADPS, FUCA1, MXD1, TACR3, MYH7, GUCY1A2, HBEGF, CD151, LIMS3, CASR, SLC22A23, UHMK1, NIBAN1, GUCY1A1, RHEB, PLPPR2, KRTAP4-2, SPHKAP, DEFA5, ARSF, MCTP1, MBNL1, MYRIP, B2M, UBTD1, PGF, CD22, CFAP61, LMTK1, PLA2G4C, NR3C1, HIPK3, TSHZ1, PAK5, FNDC3A, KCNA4, RTN4, SMPDL3A, SOX11, ABCA2, OSBP2, MXRA7, TACC2, MLANA, RRAGC, CNTD1, SAMD4A, PRRX1, LATS2, FOS, PLXNA4, FEM1C, LILRB1, FABP5, TALDO1, KCNQ3, APOBEC2, GASK1B, RNF19A, TMEM26, TIMP2, RIN3, FSHB, OTOR, TXN, CNGB1, KCTD12, HOXD1, CSF2RB, HPSE, SCNN1B, PIP5K1B, P4HA3, GNG11, EPHA3, HSPB7, XIRP2, PRKAR2B, MSR1, CHRM2, HES2, SLC44A5, WNT4, ITPRID2, TRIB2, NDUFA1, SLC8A1, ASTN1, ELL2, ZNF185, ABCC12, DGKG, JPH2, TRAF3IP2, FBLIM1, PTGER4, VMP1, ZFYVE28, PPP2R2B, EGR2, ATP4B, SPTB, PGAM2, PSD3, CCDC9B, TSTD1, TNFRSF12A, IFNAR1, GFRA1, SLC17A5, NR3C2, NCEH1, ATP1A3, MYOM2, LAMP2, RAB29, RRAGD, ASPNAT, CKMT2, SARAF, LACC1, TMEM59, TMEM268, TTYH1, MYO5A, CD209, CD164, SHFL, MEGF10, SRPK3, EFNA5, GLRA2, TMEM176A, ANKRD1
Column: mmc12.xlsx-ST11A-Unnamed_0; mmc12.xlsx-ST11A-ensembl_gene_id

Genes (963): TMEM200C, GPD1L, MYL9, SYT8, GALNT6, CCDC3, MAFF, COL5A3, EGR2, LRP1B, OR10Z1, ANTXR1, TMEM255A, PTPRN, GBP2, ANGPT2, LMTK1, ATP4B, WNT5A, THBS1, AKAP11, SLC25A25, BRINP3, MYBPC3, PCBD1, MYH7, BLOC1S2, HOXD1, GDF7, FZD6, SAMD9L, BDH1, SUMF1, ENPP4, PPP1R1A, EMC3, PRRX1, ITGB8, NLRP2, RASSF3, NPNT, NCEH1, BHLHE40, SLITRK2, RHOD, SLC6A4, NIPAL2, SLC46A3, HTR1B, CPNE5, PHEX, SIRT2, GLRA2, CASQ1, HHATL, IL19, ALOX15B, VEGFC, C12orf56, ABCA2, FGF5, KATNAL1, CDHR5, SCN2A, GPM6B, WFS1, NT5E, DMTN, HOXB1, C10orf71, PERP, TIMP3, TRIL, MYOM2, LAMP1, CXCR4, TIMP2, SPRYD3, PDE6C, RIMKLA, VCAM1, MBNL1, C19orf85, KCNJ2, CTIF, LACC1, PLPPR2, ATP6AP2, CD22, SIK1, PTP4A1, TTYH1, CNGB1, RNF19A, MLANA, TMPRSS15, LTBP2, TRIM29, RABEP2, MLLT11, UBTD1, STC1, ANXA1, STAMBPL1, LAMB3, MAFK, RASGRF2, CCDC144A, GFRA1, CPT1A, TRIM25, IL22RA1, RNF139, MCAM, FCGRT, RNF13, COL8A1, CCDC9B, PLCXD3, VMP1, SMPX, KY, LRRC14B, SLC25A27, IMPG1, RBFOX1, ASTN1, ECHDC2, FEM1C, RGMB, PGPEP1, CFAP61, RETREG1, IRX4, TRIM22, DUSP4, FCMR, MXRA5, EML5, LAPTM4A, USP18, CHMP3, OR4K2, ANKRD28, RASGRF1, RGCC, CASR, HSPB6, SCEL, APOL2, NRIP3, ACSM3, PLAUR, CFL2, MCTP1, OR2AT4, TMEM174, VLDLR, PPFIA2, TRIM42, PBXIP1, NAA11, MMP16, CYTL1, ENTHD1, RASAL1, LRATD1, PLSCR5, SLC44A5, NR4A3, SARM1, INHBB, CD209, TMEM45B, TRIB2, MYO5A, CXCL1, EPHA3, DPYSL5, NRAP, TLE2, POSTN, SEMA6B, RAB29, CEP170B, ITPRID2, PON2, BEAN1, KITLG, TNNT2, GPX3, JAKMIP3, DCLK3, LAMA2, AIFM2, ATL3, PRKCA, MEGF11, PSORS1C1, PLB1, POF1B, LMO7, DUSP6, LSMEM2, PRG2, FADS3, FOXP2, PAK5, OCIAD2, SEPTIN3, UNC5A, PITRM1, KRT80, SYT11, LDB3, UNC45B, ELK4, CH25H, MLIP, SYNM, TMEM176A, SLC52A1, CSRP3, ARPP21, PRAG1, PXDC1, TBC1D2B, NPPA, KDSR, DLX6, TNFRSF14, ADGRA1, DGKE, KIAA1549L, JAG1, LXN, GPRIN3, SORBS2, BCL2, DCHS2, CAMK2B, CD164, SORT1, DDX60, MYH6, HMOX1, SPTB, PEDS1, HSPA1B, CRX, LILRA1, LAMA4, TNNI1, SERTAD4, IL15RA, PKP2, GLIPR1, RAB22A, MAGEA6, SCD5, FNDC3A, CNTN3, B3GALT2, LMOD3, CREM, MYOM1, TLL2, UNC80, ARVCF, TMEM200A, GOLM2, CNTN5, STC2, CPEB2, SLC8A1, FAS, WNT9A, DGLUCY, FAM107A, GATM, CPB2, SMC1B, DKK1, CCN2, OSBPL3, ADM, CASP5, SLC23A2, SQSTM1, DGKI, REEP2, MYH8, TRAF3IP3, ABRA, HLA-C, CLDN5, CDH18, GFOD1, F2RL1, IRF6, IRX2, LNPEP, COL12A1, CHPF2, CLIP4, LRRC10, ATP6V0C, SATL1, EIF4E3, MUC2, SIAE, GLCE, ITM2C, ITGA11, PCSK1N, LCN2, SORCS1, PKD2L2, RTL10, RAB6B, NRBP2, PTGFRN, IGFN1, CMYA5, NR2F1, ASB2, GASK1B, PRKAA1, C2CD4A, DKK3, FOSL1, OR10G3, MALL, FHL2, CFAP91, JAML, CADPS, NEBL, ARL8B, HSPH1, ZP4, CRYL1, FAM177B, ACTL7A, RNASE12, SYNPO2, CDH6, SLC46A1, TALDO1, KCNN3, SYT16, ASPNAT, PPP2R2B, SLC15A4, HDAC9, RTL1, SLC38A1, ADGRG1, PSAP, SP100, C1GALT1C1, CKMT2, PLP2, KLHL41, ADAMTS5, RPS6KA2, CEBPE, PRKAR2B, SARAF, SLCO5A1, DDIT4L, DLK1, LIMS3, MSR1, STK32B, CHRM2, ANXA4, LURAP1L, MYPN, OR2T5, RNF152, REEP5, TMEM26, GSDME, BDKRB2, FAM13C, NCR3LG1, CCDC73, SPNS3, ATL1, TAP2, UGT1A6, REEP3, GPIHBP1, ADGRD1, CAV1, CSTA, MXD1, HYI, CYP4X1, GBP3, SLC43A3, ARNT2, LIPA, EPDR1, MEGF10, SPRY2, OTOR, LILRB2, SYT14, RTL8C, CNTD1, PODN, ADGB, HPGDS, SGCB, OR2T29, VPS13C, KIF21A, CD59, EPHX4, MUC16, MMP10, ARHGAP36, TTLL7, ICOSLG, CD151, CTHRC1, IL12A, MYOF, PTPRN2, COBL, NIT2, SIGLEC1, SRL, ADGRL2, CCL1, MAP6, MYT1L, TNFRSF10C, PCDH11X, MSANTD3, FXYD1, PACRG, LAMC1, ST18, GRIA1, LIMS4, CTSD, CACNG5, CTSA, STK32A, SLC60A1, BMP2, VAMP2, MYO10, TRAF3IP2, APLN, CXADR, NAGLU, UCHL1, CDC50A, FAM111A, ATP1B1, WDR74, IL6R, PPP1R3C, OSBP2, MX1, RNF144B, TMEM59, HBEGF, ANKRD1, AK5, CAPSL, FOS, MAGEA3, DPYSL3, POPDC2, TXN, DDX60L, MXRA7, ARHGAP25, NUPR1, LIPG, SLC30A1, OPCML, GLS, HSPB7, PCSK6, SPHKAP, NLRC5, ASIC5, GRIA4, TMEM268, SNTB1, HSPA6, PCDH20, SLITRK3, CORIN, QTRT1, LCE1C, OR2C3, LILRB1, PCDH9, ALPK1, CHRNA7, ESRRG, ARSD, ADAMTS7, TPP1, PLA2G4C, PTPRU, IL2RG, CLIC5, ZIC4, RRAD, IFNAR1, ZC3H12C, MYL2, SSTR1, PGF, SMR3A, ZMAT3, MYO5C, MAP1A, HFE, SPACA3, SQOR, TRIM54, ANGPTL2, NPR3, ARHGEF37, PBX1, SERP2, OR6K3, DAZAP2, TAP1, APOBEC2, HRK, GNG11, FABP5, KLF18, BCL6, RHEB, SLC22A4, SRPK3, PSMB7, HPSE, CAV2, HLA-B, FABP4, TTC29, SLC35F5, MRGPRX4, CRYAB, ACTN2, HIPK3, TIGIT, CCPG1, SPOCD1, RAX2, PARM1, DGKG, DEPP1, S100A6, PLOD2, TUBA4A, EPX, BMX, MYO1E, CARD19, EDEM3, TRAM2, SSX5, GUCY1A1, TRIM63, JPH1, ATP1A2, PECAM1, IL33, PRNP, MTUS1, COL6A3, SAMD4A, PLEKHO1, KIAA0930, BCL10, MYADM, APOLD1, ABCC3, FAT2, MAP2, TGFBR2, RBM46, SHFL, ATP10D, MAMDC2, CASQ2, SP140L, TMEM71, SMIM31, BMP3, CXCL12, KRTAP4-2, SLC6A20, GIMAP4, NEDD9, CYP4V2, CIROZ, ADGRF5, TRIM55, HSPB8, GABRD, PFN2, KRTAP24-1, SRXN1, TAFA5, JUN, ST6GAL2, CLDN14, PPP2R2C, MSMP, NSG1, MFAP4, SCNN1B, PGAM2, C10orf90, IRAK2, HES2, RRAGC, POTEB3, GLIS3, GALNT7, MIMS2, SMYD1, POU2F2, HTRA3, CCL21, PANX2, NFE2L3, CCN1, FAM43A, MB, ASAH1, KIF1A, SOX11, ADRA1A, SCAMP5, SMPDL3A, PCDHB2, GPC1, TNFRSF21, RORA, B2M, SPHK1, PRKAG2, NBL1, NFIB, TMX3, TSPEAR, SV2C, CLU, RRAGD, CADM1, SERINC2, MGLL, GNS, NEXMIF, FAM174B, EXT1, UHMK1, LMOD2, ADAM9, MAN2B2, CKM, KSR2, PIK3R1, STUM, PTCHD1, FBLL1, KCNJ5, ST3GAL6, PCGF5, SPARC, PCDHGB6, CA12, NDFIP1, PKIA, RDH10, PIGM, CEP295NL, SLITRK4, MS4A1, TSHZ2, PLXNA4, LAMC2, SLC30A4, HIF1A, SLC1A4, KLF6, EFNA5, ICAM2, CALCRL, CLSTN2, PMCH, ST8SIA5, SYT5, TACR3, IL24, DCLK1, IQCJ-SCHIP1, SLC35F4, ZFYVE28, XIRP2, KIAA0319, KCNA4, NAMPT, P4HA3, PLN, F13A1, NIBAN1, SCHIP1, C3orf80, RNF103-CHMP3, LYVE1, ITGA2, RYR2, RTN4, IER3, DSC1, IFI44, CD9, CADM4, TAGLN, SLC17A5, BLVRB, RIMS1, MYC, INHBA, ELL2, CACNA1D, FKBP1C, FBXO40, HTR2B, CXCL8, SEMA4F, NAV3, CTSL, GPR37L1, GDF15, COX7A1, C14orf180, C5orf24, PRAMEF17, MYRIP, CD274, FSHB, CLEC2B, MYCT1, ABCC12, EFEMP1, ZNF697, GPR68, CABLES1, CMPK1, COX20, PIP5K1B, FKBP1A, CASP4, ARHGAP24, MCHR2, SMARCA2, DNAI2, KBTBD11, ABCA3, LAMB1, STX11, ARSJ, MAP7, MYOM3, HTATIP2, ATP1A3, KCTD12, DUSP1, CYB561A3, PTX3, ANKRD13B, DIRAS2, LATS2, CAMK2A, PLXNB3, MMP24, PALMD, NR3C1, GRID1, KCNQ3, LDLRAD2, HSPB3, SLC1A2, OR2G6, PEG10, MGAT4C, NPHS1, PRSS2, FYCO1, PPP1R9A, MAGI2, NOX4, RND3, ITPR3, SLIT2, PTPRZ1, BACE2, NDUFA1, MTMR7, VWC2, IFIT5, KCNN2, MRGPRX3, CSF2RB, TPM1, WNT4, ANXA3, ABCG1, RNF150, TLR8, EBF1, MAPK8IP2, JPH2, CBX4, SUSD6, GUCY1A2, THSD4, KLHL33, DCN, GRIA3, ZNF185, CDKN1A, CABP7, NR4A1, ABLIM1, FAM81A, APH1B, BOD1L2, NMNAT2, FUCA1, ATP6V1C1, ADAM23, CD36, C1orf94, TSHZ1, ARFGEF3, MYL7, REN, SNX10, FOSL2, MAGEA11, GNB5, ADGRG4, NR3C2, TFEC, MATK, ARHGEF28, MRGPRX1, KCND2, CHRFAM7A, ARSF, KLHL21, OR2Z1, TM4SF1, KRT12, IL1B, CHRNA1, HCN4, C2CD4B, SLC35F2, CRIM1, RRM2B, CHRM4, RIN3, HS3ST5, RALGPS1, OR5AR1, TMSB4X, EGFR, STX1A, ACKR3, SACK1B, KCNK13, GABRA4, PSMD12, MMP1, ST8SIA1, ZP1, HOXD4, BCHE, CLMB, DPYD, CFHR4, PHF11, NRN1, ACYP2, DPP6, CTSO, C7, FRMD5, PTGER4, FZD8, MARCHF9, SLC22A23, SLC41A2, ZNF99, DOCK10, TACC2, SERPINE1, HHIP, SYT9, NKX2-8, TNFRSF12A, TSTD1, ATP10A, KLHL38, CLDN25, ITGA6, ASB11, UQCRQ, CBX6, DSEL, B4GALNT1, PSD3, FBLIM1, SMAD1, DDAH1, SLC16A7, CDC42EP3, ESRP2, MANSC1, GABRG3, PLOD1, PRKACB, MGAT4A, PDE3A, OSTM1, APBA1, EEF1A2, TMEM163, THSD7A, GADD45B, SPATA18, NDUFAF8, RTL6, PDCD1LG2, NTRK2, DEFA5, RUNX3, HSPA1A, NDRG4, FHOD3, CXCL16, LAMP2, FOSB, UNC13B
Column: mmc12.xlsx-ST11A-hgnc_symbol

Paper: PMC12546991 (part 5 of 6)
